Paper: PMC12249945
Source: Rummagene, which extracts columns of genes from supplementary tables. Genes are given as human symbols even where the study used another organism, and not in the table's order.

Column: ijms-26-06022.nxml-Table_2-Genes
Genes (10): ACTA2 COL1A1 COL4A1 GAPDH MMP2 MMP9 SMAD2 SMAD3 SMAD4 TIMP1
